Paper: PMC12640804
Source: Rummagene, which extracts columns of genes from supplementary tables. Genes are given as human symbols even where the study used another organism, and not in the table's order.

Column: Image1.pdf-4-Human
Genes (5): CXCL11 FLT3LG EBI3 CXCL10 JAK2
